Source: Rummagene, which extracts columns of genes from supplementary tables. Genes are given as human symbols even where the study used another organism, and not in the table's order.

Genes (10): BCKDHB, DBT, EMD, FH, GALT, HPRT1, PAH, POMT1, SLC9A6, STK11
Column: 1471-2156-14-116.nxml--Gene
Caption: regions with segmental duplications and arrays that target only 5–8 specific genes of interest [**1**]  Table lists all the cases with intragenic deletions discussed in this manuscriptBCKDHBFHDBTHPRT1STK11PAHEMDPOMT1SLC9A6GALT

Paper: PMC4235222
